Gene lists read by software from the paper's tables and supplementary files (Rummagene). Names were converted to human gene symbols, whatever the organism studied; row order is not kept.

Genes (106): FAM43A, UBXN7, ACER2, MICOS13, RAD21, KLF10, FRMD4A, CNST, ARRDC3, SLIRP, C1orf21, PPIG, SOX18, COTL1, E2F7, CHURC1-FNTB, FLT1, CLK1, ARAP3, KANK2, PSAT1, CSRP1, DNA2, TPGS2, SRSF5, AHR, PTPRE, AFAP1, RRAS, C8orf58, CD109, IER2, ID3, PPP4R3A, MYC, TFB2M, PTHLH, SF3B1, HGF, RSRP1, PGM2L1, ACBD3, SPAG9, ABCC1, PDGFB, GBP2, ATP2B1, BTN3A2, CLDN5, EGFL7, PLXNA2, SH2D3C, RBM3, ITGAV, APLN, PLGRKT, EDN1, ARID5B, PTGS2, SNRK, CALD1, IER3, KALRN, FRY, TXNRD3, MGLL, DDB2, CAMK2D, SSBP1, GALK2, TXNIP, CNOT6L, R3HCC1, KLF6, IRF2, ZNF704, IKBIP, GOLGA4, ROBO4, SEC24D, MRPL20, EHD4, LRIG3, HSPH1, UBR5, TSC22D1, GDPD1, CITED2, ARHGDIB, SERPINI1, DLC1, FAM107B, PTGR1, TMF1, ENG, PPDPF, TRIB3, CADPS2, PHIP, CALM2, N4BP3, PFN1, BACH1, RSRC2, LYVE1, ROCK1
Column: 41467_2025_62514_MOESM3_ESM.xlsx-HBMEC_Schizont_iRBC-gene

Genes (108): ELK3, SPSB1, CRIM1, HNRNPR, COPE, IDH3B, SH2D3C, TPM2, SSR1, SH3BP5, PDIK1L, CTNNAL1, PTGR1, TXNIP, EIF6, MYL12B, MEF2C, TEX14, DENND2B, TPI1, UCHL1, HLA-C, CALU, ERRFI1, CCN1, FLRT2, ARAP3, PDIA3, DIPK2A, EDIL3, GFOD1, MDK, RAD21, PRDX1, GCHFR, NNMT, SNCG, SHROOM4, TSPAN14, SNW1, EIF2S2, KLC2, ABI3BP, ARHGAP11A, DIP2B, MX1, INHBA, TKT, FGF2, VEGFC, H1-4, EEF1A2, RALA, CLDN5, UMAD1, SRRM2, CLCN3, MRPL16, DNMT1, ANXA3, ITPRIPL2, NTN4, CAV1, KLF10, VCP, PFKFB3, GPCPD1, LASP1, MRPL22, EMP3, PBDC1, MGST2, PPIG, FEZ2, ITGBL1, SYCE2, TMCC3, AMPD3, HYI, FOS, RTCB, CITED2, FOSB, NUP85, PDE4B, LDHA, NPR1, HES4, PKM, KDELR3, PSIP1, PPDPF, MPST, EIF5, TMED9, GSDMC, IER2, COPB1, DDX21, CYP2E1, SLC38A2, PWP1, TXNRD2, ALCAM, PTPRF, PRDX2, HNMT, SH3PXD2A
Column: 41467_2025_62514_MOESM3_ESM.xlsx-HBMEC_Trophozoite_iRBC-gene

Genes (132): ASPH, CEBPD, TMEM119, LY6E, NDUFAF2, ARHGAP22, GSTO1, PKIB, SSR3, KCTD13, DKK3, ZNF581, DKK1, PROX1, DNAJC5, PDCD4, RBP1, SCG2, FGF5, PNO1, CYP1B1, CDKN1B, MTHFD2, DNAJB4, HDAC4, ACD, ZBTB9, PUS7L, APLP2, TTC39C, CACNA2D1, ELP2, IL32, VCAN, GXYLT2, BMS1, GBP1, PALLD, CXCL5, SNED1, ANGPT1, CHN1, CDH11, SLC5A3, FAM216A, CDK2AP1, ICAM3, TMEM65, DDIT4, ARID4B, MON1B, SFRP1, ARMC9, IER5L, HEG1, APCDD1, CCBE1, MSI2, DCTPP1, HMGA2, KDELR2, VEGFA, TRMT1, GNB4, ARFIP1, H3-3A, SPHK1, RNF180, DENND2B, RPF2, CCNG2, CFAP69, RBM28, S100A6, RBBP6, TUBB4B, KLHL24, POFUT1, TIMP3, MBIP, NDUFB6, ARL4C, AKR1D1, DRAP1, TNFRSF12A, KLF7, FAXDC2, MRPS6, PBXIP1, RUNX1T1, RAB40A, STEAP1, HS6ST1, FBLN1, MMP2, HCFC2, PLEKHA5, UBA6, SERPINF1, CST3, PTPN4, PRXL2A, PPP3CB, EIF4EBP1, NSRP1, VAMP5, PERP, PLAC8, TFAP2C, GHR, IL1R1, RBM39, CDC25B, ITPR1, SMAP2, NREP, TUBA1B, AUTS2, TIAM1, SPRY4, ZBTB47, TRIB2, CHST3, C2orf92, RSRC2, DDX18, EML1, SYN1, SCFD2, THBS1, COL9A3, SLIT3
Column: 41467_2025_62514_MOESM3_ESM.xlsx-HBVP_Schizont_iRBC-gene

Genes (43): C17orf58, NOP16, CPE, MRPS6, GNA14, ABHD17C, ARMCX3, RSRC2, CLMB, FAP, PPIL2, SLC5A3, ACTG2, B3GALT4, PROCR, RIF1, HLA-B, S100A6, PMEPA1, TFAP2C, HDAC9, LYSMD2, MTHFD2, KRAS, IL32, ASNS, KLHDC2, CXCL5, NOTUM, ADCY3, EHBP1L1, PGS1, CDK2AP1, VEGFA, MCM9, IDI2, CXCL6, LAP3, DDIT4, SSR3, GLT8D2, TAGLN, SECTM1
Column: 41467_2025_62514_MOESM3_ESM.xlsx-HBVP_Trophozoite_iRBC-gene

Genes (814): ARL5A, PDZD2, APOL6, GPM6A, CBX1, HLA-DRA, ZDHHC14, ZNF625, NACC2, PTTG1, HMOX1, LSAMP, CHDH, LSM8, HSCB, HELZ2, CXCL14, POFUT4, UBA7, TRIM21, OTUD4, STAMBP, SEC61G, HNRNPR, GSTM3, IER2, SPRING1, CREBRF, WSCD1, PARP9, PROX1, HNRNPDL, GBP2, CCT3, MYO1B, ACSBG2, KIF20B, BLZF1, LGR4, COMMD4, ZNF107, CLIC1, FTH1, AHNAK2, PDCD4, CDH2, PSME2, SLC25A48, BRCA2, CHSY1, BTC, ANO6, ARB2A, FZD1, SPTLC2, PABPN1, IGF1R, MAP2K4, ELP1, PSMA3, HERC5, HMGB1, SAMD9L, AGPAT5, NDUFB8, ANGPTL4, MX1, KIAA0232, NT5C3A, BNIP3L, ANAPC16, STX17, FBXO6, CDKN3, PGK1, CDKN2AIP, PI4K2B, H2AZ1, KIAA1614, CD68, PDAP1, CIRBP, PLK3, GSTO1, MSX2, TXNDC17, PIH1D1, ACO1, SESN3, TLR3, GNG5, LGALS3BP, IFI16, SMC3, IL1R1, IKBIP, CCDC9, NMI, IFITM1, SERPINE2, GDF15, UBE2L6, CNOT6L, FAT1, PPM1K, ZMYND11, PRPH, PLOD2, PSMB9, RPL23, DARS1, NAPA, TMEM62, FARP1, CDK6, TMEM50A, BET1, PMAIP1, NDUFA8, N4BP1, PARP10, EIF5, MARCKSL1, SLC16A14, STC1, GADD45B, ATG12, STK32A, PSMA2, BCL2L13, ID1, PARP14, SP140L, AIM2, YIPF2, PDRG1, PHACTR4, PPM1J, MAP4K4, P3H2, ISG20, MARCKS, RTP4, SSBP4, TAP1, ZC3HAV1, SNX6, EXOC3L1, ZRSR2, YAE1, GLRX, PSMA6, SQSTM1, PTPRZ1, BHLHE41, CRYL1, FRAS1, RDH10, ATP5PO, PAFAH1B3, CXorf38, CENPK, TUG1, SPATA1, ZNF442, PSME1, CEBPD, USP34, ASPHD2, STAT2, AP3M1, HERC6, H4C3, OBSL1, PRKD1, SNF8, MEF2A, IGFBP2, SLC5A3, PACSIN3, IL18BP, C5orf24, BICD1, IFI6, THEMIS2, IGFBP5, OPTN, COL11A1, RBCK1, B2M, COX20, HNRNPM, DDX3Y, SYNM, CPEB3, IRF7, CBFB, RB1CC1, SHC1, MEX3D, RNF114, JAM3, GBP1, FYTTD1, RDH14, INSIG1, SMAD9, ADPRS, TMEM11, SOX6, NFKBIZ, CCNL1, KIAA0408, ATF3, MXRA5, H3-3B, TEAD1, COL6A1, TMEM14C, GSX2, NECTIN2, SRSF2, TPX2, RCN2, GCA, USP18, BRWD1, ACTC1, PATL1, PDE4B, C17orf67, PKM, GLIPR2, IFIT2, CHMP5, PPP2R2A, BTN3A1, NUDCD1, DDIT4, PPRC1, BPHL, OAS2, ITPRID2, ZFP36, GMPR, TRIM22, MED10, CCDC74B, SMIM29, PRKD2, NOG, DDX60L, PUF60, CERK, PPP3CA, MAFG, HERC2, LIN7B, CAMTA1, NLRC5, NBN, ENY2, CENPX, LY6E, PTK2, NEU1, UBALD2, ANP32B, ZNF620, DDIT4L, IFI44L, CUX1, SNCA, CSRP2, LDLRAD4, TFDP2, ETV7, WWC3, EGLN1, HP1BP3, RASGRP3, PRKDC, LTBP1, CNOT4, SAMD1, KLF9, CYP2J2, BBS10, BTBD7, ETHE1, SPATS2L, TBC1D14, ELF1, TRIM14, RNF19A, SPDYA, SPSB1, POR, PHF11, OAS1, MAP1B, AK4, LIMA1, NPC1, ENAH, DNAJA1, TICAM1, BRD2, TIMP2, PHLDA3, ADM, HES4, CBX5, SCLT1, KHDRBS3, TRIP11, EID1, HNRNPA2B1, NCAM1, PLXNA4, ARMCX1, RAD21, MIER1, TULP4, EIF4EBP3, CMTR1, SRSF7, SLC1A3, MPDZ, HSD17B8, PODNL1, DYRK1B, DHFR, EMSY, LRRC75B, LIPA, ABHD17C, EPSTI1, TLK2, SAMHD1, EGR1, MCHR1, APOBEC3G, OGFR, LHX2, ADAMTS6, RIPK1, AGAP1, EIF2AK2, GPR155, PLEKHA4, TNFSF10, TAP2, CNP, TRIM69, FNIP2, TTC39B, CNR1, PSMB8, IFITM3, MX2, PARD3, LGALS8, SERTAD1, PLAAT1, JUND, IFITM2, MCL1, RNASEH2C, HUWE1, SLC18B1, PRPSAP2, GRIN2B, RIGI, H1-10, MRPL17, ST13, CXXC4, APOL2, MDK, NEDD4, MYD88, HELLS, PHF21A, PDXK, USP42, OXLD1, PLCD3, FAM13C, RBBP6, KLF6, ID3, C6orf62, TTC38, COA6, SLC25A36, CBX4, BEND5, BTN2A1, COL9A2, CFB, FBXO32, PFKL, IRF1, TMEM8B, NDUFB11, UBE2O, IFIT3, RER1, ANKRD11, MLKL, PML, TPI1, PSMA5, CD74, GADD45A, TRIM5, HTT, LNPEP, ZNFX1, RRAGC, ANKIB1, RIMKLB, GOLGB1, TFB1M, IL15, CD164, GTF3C6, PMEPA1, OASL, GRIK3, GTPBP1, IFIH1, SEPTIN10, NRCAM, HLA-A, HDHD5, CD274, YBX3, TYMS, ENDOG, TRAFD1, ABHD8, LRIG1, RBMX, LSM2, MACF1, DYNC2I1, C1QL1, EHD4, USP15, TENT5A, CAMSAP2, HMGN5, SLC38A2, HDX, ENC1, HTRA1, SACS, DDX60, EIF3A, PHF10, NOS1AP, AK3, ARF1, SMARCC1, GOLGA8A, ERAP2, TMEM164, CABIN1, GCLM, ELK3, ZNF32, RIMKLA, MAP2K5, ITGAE, MBTPS1, HLA-B, PSAT1, MRPS6, DNPEP, NES, AGGF1, KLHL13, PCMTD2, RBM43, TMX3, NCKAP5, VCAM1, ANKFY1, KAZN, RGS2, IFT81, MEST, CCND3, FOS, CHD6, ETS2, EFTUD2, DHX58, DOK5, CKB, ORC6, TMEM265, SPHK1, DRAXIN, CDK2AP1, SSBP3, BAZ1A, COL5A2, NAP1L1, CFAP96, VAMP5, STAT1, MRPL44, HSPA5, SHFL, USP25, GTF2I, NR6A1, BACE2, PPDPF, MT-ND3, RALGAPA2, HNRNPAB, GPS2, PDLIM1, PPP1CC, RTF1, ANKRD33B, PTMS, TRIM56, NREP, CCN2, SLC7A6OS, HSPA1B, MXD4, SLC15A3, RPS16, ENDOD1, C21orf91, TRIM38, NCOA7, HMGB2, PHC2, SSRP1, DUSP1, ZCCHC2, PGP, ID4, FHL3, KCNT2, ZDHHC20, ATP10A, NUAK1, NDUFA9, PGM1, HSPA1A, MTCL3, GBP4, EFR3B, DDX46, SRP9, GAPVD1, SYDE1, UQCC2, XAF1, TMEM219, PLAAT3, DTX3L, DEGS1, RNF19B, UNC93B1, DMTF1, UBB, TAPBP, PNPT1, NUDT5, ETV6, ENO1, MSMO1, LGALS9, CARD16, CCDC71L, IGFBP3, CHCHD1, GPI, GSN, HSPA2, IFI44, CTBS, DIXDC1, DGLUCY, ARHGAP27, HOOK3, ZNF844, SCN1B, CLCN4, GBP3, NKX6-2, H3-3A, IRF9, NASP, TDRD7, WARS1, CEP128, MASTL, GOLIM4, RBM5, LAPTM4A, KTN1, GFAP, PHLDA1, ZFP36L1, DCP1A, CD47, CPT1A, SHISA5, OSGIN1, DUT, PITPNA, ARHGEF6, GLUL, FAM162A, LDHA, UBE2G2, PAIP2, CES2, BET1L, STARD4, VDAC1, ANTKMT, ARL3, MT2A, ARGLU1, ISG15, DYNLT3, BTN3A2, PRDX2, PHF19, IFI35, SOCS1, ADSL, RUBCN, CLEC2B, TMEM9B, PLCE1, ZBTB1, AGRN, TMEM14B, PROS1, LEPROT, CCDC107, PLSCR1, DDX3X, GPR137C, CLDN23, C14orf132, PLAAT4, SMC2, HEY1, KAT7, BST2, NFIX, SAMD11, EDNRB, SRPK1, MAGEF1, IFT54, MET, CD82, KDM5B, FAM111A, SLC8A1, JAK2, PPP1R15A, OAS3, IFI30, SERPING1, SERPINE1, HLA-DQB1, VAT1, TGFA, SAMD9, NAV1, SECTM1, HPF1, HNRNPC, PNRC1, SET, TRIM26, SP110, ADAR, TUBGCP5, RAPGEF4, OAF, CMPK2, HK1, GNB4, MRPL51, SEPTIN2, PIM3, CSF1, PPA1, HAGH, WWC2, PLEKHF1, KRABD1, TRPM3, KDR, SP100, CRYAB, PPP1CA, SQOR, TRIM25, PEAK1, OTX2, NT5E, SDSL, TUBA1C, ZNF433, HNRNPA3, SDE2, SHMT2, TNIP1, STON1, DNAJB4, HACD3, FGFRL1, SLC3A2, ALOX5, UBC, PARP12, SUFU, C4orf33, SLC12A2, IRF2, HLA-E, LAP3, GNG10, CEP250, ZBED11, JUNB, DOCK7, NOD1, ZNF618, HMGCS1, MMP16, SLC25A17, ANP32A, GPBP1, TMEM123, PPIF, HLA-F, HLA-C, SSTR2, NOVA1, SLC25A28, TAF1D, KPNB1, HNRNPD, RSAD2, MIF, TRIM2, DERL1, PPM1G, GRINA, MYO10, B3GNT2, XBP1, SOX4, BNIP3, ZDHHC21, SRPX2, EGLN3, TRIB1, SLC44A2, MBP, CENPH, UAP1, USP46, NEK6, SDCBP, H1-0, RND3, PSMD2, AZI2, HDAC2, PAPSS1, BRF2, KRCC1, HMGCR, NAXE, DPYSL4, IFI27, ELAPOR2, APOBEC3F, YBX1, GPR180, SRRM1, TBC1D22A, IFIT5, MAPK10, TRIM34, MOV10, CASP1, IFIT1, SCARB2, LIN7A, LNPK, SLC25A4, SLC16A3, CLU, HNRNPU
Column: 41467_2025_62514_MOESM3_ESM.xlsx-HA_iRBC_Egress-gene

Paper: PMC12328663
